Source: Rummagene, which extracts columns of genes from supplementary tables. Genes are given as human symbols even where the study used another organism, and not in the table's order.

Genes (56): ACTN4 ATF2 ATF4 CAV1 CBL CDK9 CDKN1A CSF3R CSNK2A2 CTNNBIP1 DAXX DPF2 ELK1 EPAS1 ERG ESR2 FOXO3 FOXO4 GSK3A HDAC1 HIPK2 HSPB2 IL2RA IL6 IRF3 JUN LEF1 MCL1 MED1 MMP2 MYB NCF1 NCK1 NFATC4 NOS3 PAK2 PDGFRB PEBP1 PRKG1 PTPN12 PTPN14 RAC1 RASA1 RBL1 RPTOR SIRT1 SMARCC2 SNAI2 SORBS2 SUMO1 TBL1XR1 TBL1Y THRA TWIST2 UBTF YWHAZ
Column: 41598_2022_24246_MOESM10_ESM.xlsx-Sheet1-Table_S10_Modifier_genes_tissue_expression_The_RNA_expression_pTPM_of_the_modifier_genes_in_the_HPA_dataset
Caption: MMP2, SIRT1 and CAV1 was observed in the heart muscle tissue (see Supplementary Table **S10**)  Supplementary Information 10

Genes (34): ACTN4 CAV1 CBL CDKN1A CSF3R DPF2 EPAS1 ERG ESR2 IL2RA IL6 IRF3 JUN LEF1 MCL1 MMP2 MYB NCF1 NOS3 PAK2 PDGFRB PRKG1 PTPN12 RAC1 RASA1 SIRT1 SMARCC2 SNAI2 SUMO1 TBL1XR1 TBL1Y THRA TWIST2 UBTF
Column: 41598_2022_24246_MOESM9_ESM.xlsx-Sheet1-Table_S9_Modifier_genes_disease-disease_association_frequency_List_of_major_modifier_genes_in_terms_of_frequency_in_the_disease-disease_association
Caption: 5.65% and 5.14% of the new disease association with cardiomyopathies, respectively (see Supplementary Table **S9**)  Supplementary Information 9

Genes (5): CAV1 IL6 NOS3 RAC1 SIRT1
Column: 41598_2022_Article_24246.nxml--Candidate_genes
Caption: The notable candidates associated with these diseases were IL6, NOS3, MMP2, SIRT**1**  A representative disease-disease association of predicted candidate genes that are screened based on mouse phenotype genesNOS3SIRT1IL6, MMP2, IL2RANOS3, IL6, SIRT1, IL2RACAV1IL6, ESR2NOS3, IL6, SIRT1,IL2RAIL6RAC1

Genes (11): DSP EYA4 KCNQ1 MED23 MYLK3 PSEN1 RAF1 SLC25A4 TNNI3 TNNT2 ZMPSTE24
Column: 41598_2022_24246_MOESM8_ESM.xlsx-Sheet1-Unnamed_2
Caption: to cardiomyopathies leads to an additional 221 links to other diseases (see Supplementary Table **S8**)  Supplementary Information 8

Paper: PMC9668833
